Gene lists read by software from the paper's tables and supplementary files (Rummagene). Names were converted to human gene symbols, whatever the organism studied; row order is not kept.

Genes (10): ARC, CCL20, CEACAM5, CHI3L1, CORO7-PAM16, DEFA1B, KRT16, MMP9, NTRK2, RND1
Column: DataSheet_4.docx-0-Gene
Caption: few differentially expressed genes (DEGs) were found in each group ( Figures 5A–C and **Tables S40–S42**)  for significantly different top genes between groups;  Click here for additional data file

Genes (10): CSF3, DEFA1B, HP, IGLL5, IL33R, ITLN1, ITPKC, RND1, SERPINA3, SGPP2
Column: DataSheet_4.docx-1-Gene
Caption: few differentially expressed genes (DEGs) were found in each group ( Figures 5A–C and **Tables S40–S42**)  for significantly different top genes between groups;  Click here for additional data file

Genes (10): CCL14, CCL18, CSF3, CYP1B1, DDX3Y, HP, ITLN1, MMP9, USP9Y, UTY
Column: DataSheet_4.docx-2-Gene
Caption: few differentially expressed genes (DEGs) were found in each group ( Figures 5A–C and **Tables S40–S42**)  for significantly different top genes between groups;  Click here for additional data file

Paper: PMC9037597
